Source: Rummagene, which extracts columns of genes from supplementary tables. Genes are given as human symbols even where the study used another organism, and not in the table's order.

Genes (20): MLH1, JAKMIP1, MSX1, KRAS, MGMT, DIRAS3, RUNX3, PTEN, APC, GPC6, CACNA1G, GNAS, WT1, EDNRB, RB1, NTRK1, TTN, OBSCN, NRAS, PKD2L1
Column: 41598_2017_Article_8881.nxml--Gene_Symbol
Caption: Firstly, the detailed functions of the 20 genes are introduced in Table **3**  The detailed information of the top 20 genes identified by OMBRFEGNASAPCWT1MGMTRUNX3DIRAS3MSX1RB1TTNNRASEDNRBKRASOBSCNPKD2L1MLH1CACNA1GPTENJAKMIP1NTRK1GPC6

Paper: PMC5561268
